Gene lists read by software from the paper's tables and supplementary files (Rummagene). Names were converted to human gene symbols, whatever the organism studied; row order is not kept.

Genes (5): FIS1 MFN1 MFN2 PPARGC1A TFAM
Column: JCP-240-0.nxml-Table_1-Gene

Paper: PMC11701868
